Paper: PMC11275347
Source: Rummagene, which extracts columns of genes from supplementary tables. Genes are given as human symbols even where the study used another organism, and not in the table's order.

Column: genes-15-00914.nxml-Table_1-Gene
Genes (11): SULT1A1, SULT1A3, SULT1A4, SULT1B1, SULT1C2, SULT1C3, SULT1C4, SULT1E1, SULT2A1, SULT4A1, SULT6B1
